Paper: PMC10740152
Source: Rummagene, which extracts columns of genes from supplementary tables. Genes are given as human symbols even where the study used another organism, and not in the table's order.

Column: fgene-14-1293393.nxml--Gene
Caption: involved in the functional clustering analysis of these 22 hub genes are listed in **Table 3**  Expression and cluster analysis of 22 hub geneslog2FoldChangeNC (%)BDNFCOL1A2TSP-1MYCVEGFACD44CCL2SQSTM1RUNX1ETS1BCL2L11MMETIMP3GNAI1IFIT1LRP5MEIS1GNAQNGFRLUMSEMA6ATNFSF10
Genes (22): BCL2L11 BDNF CCL2 CD44 COL1A2 ETS1 GNAI1 GNAQ IFIT1 LRP5 LUM MEIS1 MME MYC NGFR RUNX1 SEMA6A SQSTM1 THBS1 TIMP3 TNFSF10 VEGFA
